Source: Rummagene, which extracts columns of genes from supplementary tables. Genes are given as human symbols even where the study used another organism, and not in the table's order.

Genes (175): EGFR RET SLC2A1 FGF19 WNT11 ERBB3 ELOB PIAS4 EPAS1 SHH MAPK10 KLB PIP4K2A DAPK1 RB1 ABL1 TCF7L2 PRKCB COL4A2 PRR5 ZBTB16 CSF1R MDM2 ITGA2B NKX3-1 GLI2 PIP4K2C MSH2 CCNE1 NGF SMO BMP4 PPP2R5B BID FGF18 LAMA1 THEM4 FGF1 WNT7A FGF5 CSF3R WNT10A AXIN2 TGFA MAP2K2 WNT3 CBL VEGFA TGFB2 PIP5K1C FGF11 WNT6 FZD9 SPI1 ERBB2 BCR DCC PDGFA WNT9B FGF3 FZD8 PDGFB FZD7 AKT1S1 SMAD3 ETS1 TCF7L1 NTRK1 FGF12 MET PIK3AP1 MAPK9 BCL2 MMP2 PRKCA FZD10 APC2 RUNX1 EGLN3 PTCH1 INS WNT8B VEGFC RALGDS COL4A1 RARB RUNX1T1 SMAD2 WNT7B KIT DAPK3 PIK3R5 ARNT2 CEBPA PIK3CA INSR GLI1 AKT1 PDGFRB FGF8 FGF14 RARA CCND1 TCF7 FGFR1 RAC3 NRG3 CDKN2A BMP2 PIK3R3 PPARG CTBP2 LEF1 LAMA2 FOXO3 TRIB3 MITF VAV1 WNT10B PML CRK GLI3 CASP8 SMAD4 WNT4 MAPK1 IRS2 SRC CTNNA2 LCK AKT2 CDH1 CBLC EGLN1 PAX8 WNT2B WNT5A NRG2 FGF22 WNT3A IGF1R PGF CUL2 ITGB1 FGF4 PPP2R5D HIF1A PHLPP1 EGLN2 TNRC6C MMP9 PIK3R1 LAMA5 PIK3CD MAPKAP1 GAB1 NOS2 CDKN2B FGFR3 FZD5 RAD51 RXRA FGF17 AKT3 TGFBR2 FGFR4 FGFR2 DVL1 TRAT1 PTK2 PRKCG NRG1 WNT9A LAMC3 FADD
Column: GCC-63-e70013-s002.xlsx-Table_S10-Table_S10_Complete_list_of_the_PI3K_AKT1_signaling_genes_affected_by_DNA_methylation_changes

Paper: PMC11602642
